Paper: PMC8507421
Source: Rummagene, which extracts columns of genes from supplementary tables. Genes are given as human symbols even where the study used another organism, and not in the table's order.

Column: fonc-11-741013.nxml--Cytokine
Caption: Multiplex analysis demonstrated the differential expression of multiple cytokines between treatment groups ( **Table 1**)  Cytokine ExpressionGM-CSFEotaxinG-CSFINF-γIL-1αIL-1βIL-2IL-4IL-3IL-5IL-6IL-7IL-9IL-10IL-12 (p40)IL-12 (p70)LIFIL-13LIXIL-15IL-17IP10KCMCP-1MIP-1αMIP-1βM-CSFMIP-2MIGRANTESVEGFTNFα
Genes (17): CALCA, CCL2, CCL5, CXCL9, IL10, IL13, IL15, IL17A, IL2, IL3, IL4, IL5, IL6, IL7, IL9, LIF, VEGFA
